Source: Rummagene, which extracts columns of genes from supplementary tables. Genes are given as human symbols even where the study used another organism, and not in the table's order.

Genes (5): CTSG, CSPG4, GPSM3, ELANE, EGFL8
Column: ijn-11-5971.nxml--Formulations; ijn-11-5971.nxml--Formulation
Caption: (P<0.05) or highly significantly (P<0.01) greater in the NGs and CG than in NE (**Table 4**)  Temporal changes in the deposition of TER and CIT36 hNENG1NG2NG3CG

Paper: PMC5108606
